Gene lists read by software from the paper's tables and supplementary files (Rummagene). Names were converted to human gene symbols, whatever the organism studied; row order is not kept.

Genes (950): AAAS, AARS1, AARS2, AASDHPPT, ABCE1, ABCF1, ABCF2, ABCF3, ABHD10, ACACA, ACAD9, ACAT1, ACAT2, ACBD3, ACIN1, ACLY, ACO2, ACOT7, ACP1, ACSL4, ACTN4, ACTR1A, ACTR3, ADAR, ADD1, ADNP, ADPGK, ADRM1, AFDN, AFG2A, AGFG1, AGPS, AHCTF1, AHCY, AHNAK, AHSA1, AIF1L, AIMP2, AK1, AKAP1, AKAP12, AKR1A1, ALB, ALDH18A1, ALDH9A1, ALDOA, ANXA4, ANXA5, ANXA6, AP1M1, AP3D1, APBB1, APEX1, APOBEC3C, APRT, ARCN1, ARFGAP1, ARGLU1, ARHGDIA, ARIH2, ARPC2, ASNS, ATIC, ATP5F1A, ATP5PB, ATP6V1A, ATP6V1B2, ATP6V1H, ATXN2, ATXN2L, BAIAP2L1, BAZ1B, BICD2, BLM, BMS1, BOD1L1, BOP1, BPNT1, BRIX1, BUB3, C10orf67, C11orf98, C1QBP, C1orf35, CA2, CACYBP, CAD, CALD1, CALR, CAMSAP1, CAMSAP3, CAND1, CANX, CAP1, CAPN1, CAPN2, CAPZA1, CAPZB, CAST, CBR1, CBS, CBX3, CBX4, CBX5, CC2D1A, CCAR1, CCAR2, CCDC137, CCDC43, CCDC50, CCDC59, CCDC85C, CCT2, CCT3, CCT4, CCT5, CCT6A, CCT7, CCT8, CD2AP, CDC37, CDK9, CDKN2AIP, CDV3, CEBPZ, CEP170, CFL1, CGN, CHAMP1, CHD4, CHERP, CHORDC1, CHTOP, CIAPIN1, CKAP2, CKAP5, CKB, CLCC1, CLIC1, CLIC4, CLINT1, CLTC, CLTCL1, CLUH, CMBL, CNBP, CNN2, CNN3, CNOT1, CNOT12, CNP, COASY, COIL, COPA, COPB1, COPB2, COPG2, CORO1C, CPNE1, CPNE3, CS, CSDE1, CSE1L, CSRP2, CTCF, CTPS1, CTTN, CUL1, CUL3, CUL4A, CUL4B, CUX1, CYB5R3, DARS1, DBNL, DCAF7, DCXR, DDOST, DDX1, DDX17, DDX18, DDX20, DDX21, DDX23, DDX24, DDX27, DDX39A, DDX39B, DDX42, DDX46, DDX5, DDX54, DDX6, DENR, DHCR7, DHX15, DHX29, DHX36, DHX38, DHX9, DIDO1, DIS3, DKC1, DLST, DNAJA1, DNAJA2, DNAJC7, DNM1L, DNM2, DNMT1, DNTTIP2, DPYSL2, DSTN, DYNC1H1, DYNC1I2, DYNC1LI2, EBNA1BP2, ECHS1, EDC3, EDF1, EEF1B2, EEF1D, EEF1G, EEF2, EFTUD2, EHBP1, EHMT1, EIF2A, EIF2S1, EIF2S2, EIF3B, EIF3D, EIF3E, EIF3F, EIF3G, EIF3I, EIF4A1, EIF4A2, EIF4A3, EIF4B, EIF4E, EIF4G1, EIF4G2, EIF4G3, EIF5B, ELAVL1, ELOA, ELOC, ELP1, EMD, EML4, ENO1, ENSA, EPB41, EPB41L2, EPB41L3, EPPK1, EPRS1, EPS15, EPS15L1, ERH, ERP44, ETF1, ETFB, EXOSC1, EXOSC9, EZR, FAM120A, FANCI, FARSA, FARSB, FASN, FAU, FBL, FDPS, FEN1, FERMT2, FHL1, FKBP15, FKBP4, FLG2, FLII, FLNA, FLNB, FSCN1, FTSJ3, FXR1, FXR2, G3BP1, G3BP2, G6PD, GALK1, GANAB, GAPDH, GAPVD1, GAR1, GART, GATAD2A, GCN1, GDI1, GDI2, GEMIN5, GFPT1, GIGYF2, GLO1, GLOD4, GMPPA, GMPS, GNAI3, GNL1, GNL3, GORASP2, GPATCH4, GPHN, GPKOW, GPN1, GRB2, GSK3A, GSTM3, GSTO1, GSTP1, GTF2F2, GTF2I, GTF3C1, GTF3C3, GTF3C4, GTPBP4, H1-0, H1-10, H4C1, HADH, HADHA, HAT1, HAUS6, HBS1L, HCFC1, HDAC2, HDGF, HDLBP, HEATR1, HERC1, HINT1, HK1, HMGCS1, HNRNPA2B1, HNRNPA3, HNRNPAB, HNRNPD, HNRNPDL, HNRNPF, HNRNPH1, HNRNPH2, HNRNPH3, HNRNPK, HNRNPL, HNRNPM, HNRNPR, HNRNPU, HNRNPUL1, HOXA5, HRNR, HSD17B10, HSD17B4, HSP90AA1, HSP90AB1, HSP90B1, HSPA4, HSPA5, HSPA8, HSPA9, HSPD1, HSPH1, HTATSF1, HUWE1, IARS1, IGBP1, IGF2BP1, IGF2BP2, IGF2BP3, IGF2R, IK, ILF2, ILF3, IMPDH2, INTS1, IPO5, IPO7, IPO8, IPO9, IQGAP1, JPT1, JUN, KARS1, KHSRP, KIF11, KIF5B, KMT2A, KNOP1, KPNA1, KPNA2, KPNA4, KPNB1, KRI1, KRT1, KRT10, KRT2, KRT9, KYAT3, LARP1, LARP7, LARS1, LAS1L, LASP1, LBR, LDHA, LDHB, LEMD3, LIG3, LIMA1, LIMD1, LIPI, LMNB1, LONP1, LPP, LRPPRC, LRRC47, LSM12, LSM14A, LTA4H, LTV1, LUC7L, LUC7L2, LUC7L3, LUZP1, LYAR, MACROH2A1, MACROH2A2, MAGED2, MAP1B, MAP2, MAP4, MAP7, MAP7D3, MARCKS, MASTL, MAT2A, MATR3, MCCC1, MCM2, MCM3, MCM4, MCM5, MCM6, MCM7, MDC1, MDH1, ME2, MEPCE, MIF, MKI67, MOV10, MRPL14, MRPS27, MRPS35, MRTO4, MSH2, MSH6, MTA1, MTA2, MTAP, MTDH, MTHFD1, MTREX, MYBBP1A, MYH10, MYH9, MYL6, MYO1D, MYO6, NAA15, NACA, NAE1, NANS, NARS1, NASP, NAT10, NCAPD2, NCAPG, NCAPH, NCBP1, NCOR1, NDUFAF3, NDUFB10, NEDD1, NEK9, NELFA, NEMF, NIFK, NKRF, NOC2L, NOL6, NONO, NOP2, NOP56, NOP58, NOSIP, NPM1, NSF, NSFL1C, NSUN2, NUCKS1, NUCLEOLIN, NUDC, NUFIP2, NUMA1, NUP107, NUP153, NUP155, NUP205, NUP214, NUP50, NUP88, NUP93, NUP98, OAT, OLA1, OSBPL9, P4HB, PA2G4, PABPC1, PABPC4, PABPN1, PAFAH1B1, PAICS, PAK2, PARK7, PARP1, PBDC1, PC, PCBP1, PCCA, PCID2, PCMT1, PCNA, PCNP, PDAP1, PDCD6IP, PDIA3, PDIA6, PDLIM5, PDS5A, PEBP1, PES1, PFAS, PFDN2, PFKL, PFKM, PFKP, PFN1, PFN2, PGD, PGK1, PGM1, PGM2, PGM3, PHB1, PHF5A, PHF6, PHGDH, PIH1D1, PITPNB, PITRM1, PKM, PLAA, PM20D2, PNN, PNO1, PNP, POGZ, POLA1, POLR1A, POLR2A, POLR2H, PPA1, PPAT, PPIA, PPIB, PPIL1, PPIL4, PPM1G, PPP1CB, PPP2R1A, PPP2R2A, PRDX1, PRDX2, PRDX6, PREP, PRKAR2A, PRKDC, PRMT1, PRMT5, PRPF19, PRPF31, PRPF40A, PRPF6, PRPF8, PRPS1, PRPS2, PRPSAP2, PRRC2A, PRRC2C, PRSS3, PSIP1, PSMA3, PSMC2, PSMC3, PSMC5, PSMC6, PSMD1, PSMD10, PSMD11, PSMD12, PSMD2, PSMD3, PSMD6, PSPC1, PTBP1, PTGES3, PTMA, PTPN1, PTPN11, PTPN23, PUF60, PUM1, PWP2, PYCR2, PYGL, RAB3GAP1, RAB3GAP2, RAB7A, RAB8A, RABGAP1, RABL6, RACK1, RAD21, RAI14, RALY, RAN, RANBP1, RANBP2, RANBP3, RANGAP1, RAVER1, RBBP6, RBM10, RBM12, RBM14, RBM17, RBM25, RBM27, RBM34, RBM39, RCC1, RCC2, RCL1, RECQL, RFC1, RFC3, RIC8A, RIF1, RIOK1, RIOK2, RNH1, RO60, RPA1, RPAP3, RPL10A, RPL12, RPL13, RPL14, RPL15, RPL18, RPL18A, RPL19, RPL21, RPL22, RPL23, RPL23A, RPL24, RPL27, RPL27A, RPL28, RPL29, RPL3, RPL30, RPL32, RPL35, RPL35A, RPL36, RPL37A, RPL4, RPL5, RPL6, RPL7, RPL7A, RPL8, RPL9, RPN1, RPRD1B, RPS11, RPS12, RPS14, RPS15A, RPS16, RPS17, RPS2, RPS20, RPS21, RPS23, RPS25, RPS27, RPS27A, RPS27L, RPS29, RPS3, RPS3A, RPS6, RPS8, RPS9, RPSA, RRAS2, RRBP1, RRP12, RRP1B, RSL1D1, RSRC2, RTCB, RUVBL1, RUVBL2, SAE1, SAMHD1, SART1, SART3, SEC22B, SEC23A, SEC23B, SEC24C, SEC31A, SEC61B, SERBP1, SF1, SF3A1, SF3B1, SF3B2, SF3B3, SFPQ, SFXN1, SH3D19, SHMT2, SKA3, SKIC3, SKP1, SLC16A1, SLC25A11, SLC25A3, SLC25A5, SLC39A7, SLC4A1AP, SLK, SMARCA5, SMC1A, SMC3, SMC4, SMG7, SMU1, SNCA, SND1, SNRNP200, SNRNP40, SNRPC, SNRPD2, SNRPD3, SNRPF, SNU13, SNW1, SNX2, SNX9, SON, SPART, SPTAN1, SQSTM1, SRCAP, SREK1IP1, SRP54, SRP68, SRP72, SRP9, SRPK1, SRPRB, SRRM1, SRRM2, SRRT, SRSF1, SRSF11, SRSF3, SRSF9, SSB, SSRP1, STAT1, STEEP1, STIM1, STMN1, STMN2, STRAP, STRBP, STT3A, STUB1, SUCLG2, SUGP2, SUGT1, SUPT16H, SUPT5H, SUPV3L1, SURF6, SUZ12, SYAP1, SYNCRIP, TACC3, TAF6, TAGLN2, TARDBP, TARS1, TBC1D15, TBC1D5, TBL2, TBL3, TCOF1, TCP1, TELO2, TENM2, TES, TFDP2, TFRC, THOC2, THRAP3, THUMPD1, TIMM50, TJP1, TJP2, TK1, TLN1, TMED9, TMEM33, TMPO, TNPO1, TOP1, TOP2A, TOX4, TP53, TPD52L2, TPI1, TPP2, TPR, TPT1, TPX2, TRAFD1, TRAP1, TRIM25, TRIM28, TRIM33, TRIP6, TRIR, TRMT1, TRMT1L, TTF2, TTK, TTLL12, TUFM, TXLNA, TXLNG, TXN, TXNDC17, TXNL1, U2AF2, U2SURP, UAP1, UBA1, UBA2, UBA6, UBAP2, UBAP2L, UBE2M, UBE2O, UBR4, UCHL1, UHRF1, UNC45A, UPF1, UQCRC1, UQCRC2, USO1, USP39, USP7, USP9X, UTP18, VAPA, VAPB, VARS1, VCP, VDAC1, VDAC2, VDAC3, VIM, VRK1, WAPL, WARS1, WASHC4, WASHC5, WDHD1, WDR18, WDR3, WDR36, WDR5, WDR77, XPO1, XPO5, XPOT, XRCC5, XRCC6, YARS1, YTHDF2, YWHAB, YWHAE, YWHAH, YWHAQ, YWHAZ, YY1, ZC3H11A, ZC3H14, ZC3H18, ZC3H4, ZC3HAV1, ZC3HAV1L, ZFC3H1, ZFR, ZNF207, ZNF598, ZNF638, ZRANB2, ZYX
Column: 41467_2021_23682_MOESM4_ESM.xlsx-All_identified_proteins-All_identified_proteins-log2_fold_change
Caption: analysis of aggregate-associated proteome under different conditions identified 56 differentially interacting proteins (Supplementary Data **1**)  Supplementary Data 1

Genes (52): ACAT1, ACOT7, AGFG1, ATP6V1B2, C10orf67, CCDC137, CMBL, COPG2, CPNE3, CYB5R3, DHX36, EHBP1, EIF4A3, EPB41, FARSA, FKBP4, GALK1, GLOD4, GMPPA, GRB2, HEATR1, HMGCS1, HSPD1, KMT2A, LIPI, LMNB1, MCM3, ME2, NCAPH, NKRF, NOSIP, PARK7, PFN2, PITPNB, PM20D2, PRPS2, RANGAP1, RPS21, RUVBL2, SAE1, SEC23B, SLC25A11, SNCA, STRBP, TMED9, TMEM33, TNPO1, TRMT1L, TXNL1, VARS1, WDR36, YWHAE
Column: 41467_2021_23682_MOESM4_ESM.xlsx-Significant_protein_changes-Differentially_interacting_proteins-_log2_fold_change
Caption: analysis of aggregate-associated proteome under different conditions identified 56 differentially interacting proteins (Supplementary Data **1**)  Supplementary Data 1

Paper: PMC8217249
